Gene lists read by software from the paper's tables and supplementary files (Rummagene). Names were converted to human gene symbols, whatever the organism studied; row order is not kept.

Genes (12): UBE2D3, CCDC141, FBXL5, CEP68, FKBP7, SHROOM3, RPL9, CAMK2D, SPATS2L, CCDC158, CCNT2, SLC2A9
Column: JOA3-41-e70097.nxml-TABLE_1-Gene; JOA3-41-e70097-s002.xls-Sheet1-Unnamed_23

Genes (108): RASGRP3, UBE2D3, ZRANB3, ANKAR, EXOC6B, PCDH7, SP3, SLC39A8, MCEE, TMEM184C, SEC24B, CENPE, C2orf69, UGT8, TTN, FZD5, ASPNAT, SHROOM3, RRH, ARHGAP24, CAMK2D, MCUB, ZNF638, DTNB, RAB1A, ENPEP, ADGRF3, FBXL5, EGF, LRIT3, ASXL2, WDR1, PARD3B, ACTR2, DNAJC27, SOWAHB, TLR6, UBE2K, HADHA, LIAS, TMEM163, R3HDM1, DYSF, ITGA6, SLAIN2, ARHGAP10, SPATS2L, CPO, MAIP1, RPL9, AKAP19, SLC1A4, DSG2, OTOF, RPL31, SMAD7, ALPK1, CISD2, FKBP7, GREB1, BMP3, FN1, DUSP11, DIS3L2, CCNT2, MANBA, AOX1, PRMT9, METTL8, DLGAP1, AIMP1, CXCL10, GRSF1, CFI, BDH2, KLB, EDNRA, SLC9B2, CCDC141, OSBPL6, CCDC158, ATF2, SELENOI, TEX261, UBXN4, KCNF1, FIGN, MCM6, ELOVL6, RPL34, FAM47E, CCSER1, PITX2, KLF7, SCRN3, CEP68, RHOH, NFKB1, HEATR5B, SLC2A9, INPP1, NUP54, NR3C2, OSTC, SESTD1, HHIP, PLA2G12A, ZNF385B
Column: JOA3-41-e70097-s009.xls-Sheet1-Supplementary_Table_S2_The_results_of_TWAS_analyses_in_cross-tissue; JOA3-41-e70097-s009.xls-Sheet1-Unnamed_3

Genes (218): MICA, SLC51B, GOLT1B, HAGHL, ECE2, AP2A1, SHROOM3, SLC2A9, HERC4, CCDC141, ADAM15, DDAH2, ANKDD1B, LRWD1, SLK, CABLES2, MAST1, CTNNA3, STN1, QPRT, SPATA20, TOX2, RECQL, ECD, SLC35D4, NUCKS1, ANO5, UBE2R2, GRTP1, KCNK3, TPMT, IRAK1BP1, CENPS, POC5, ZNF135, SYNPO2L, FAM221A, POFUT4, SMARCA4, CIAO3, SCN5A, CHMP3, SPDYE18, ABCC8, ADI1, MOXD1, KIZ, DPF3, RRP15, PCYOX1, DNMBP, DNAAF5, SSPN, UNC79, KCND3, CYS1, ARNT2, PRRX1, CBLB, BRD9, FAM43A, DNAJC12, STBD1, ANKLE2, TMEM182, OLFM2, CATSPERB, JMJD7, GALNT10, TAPT1, YOD1, MYOZ1, CEP68, NDST2, GNB4, POM121C, TRAP1, UBE2D3, CAV1, REEP2, USP36, BACH1, STRN, C18orf54, CDC42EP3, LEKR1, ID1, MRPL55, C9orf43, ZNF605, SCMH1, DFFA, THRB, DCAKD, ACVR2B, MAN2B1, PAPSS1, PNPO, IKZF2, RPAP1, PCM1, GHR, SLC27A6, PM20D1, SLC12A4, STX19, CD79B, ZNRF3, PSMG1, CCNE2, NELFCD, POPDC1, HPR, MORN3, PRMT7, TC2N, FKBP7, EFNA3, AP1G1, WIPF1, PPP1R14B, CCNT2, KIAA0753, ADPRHL1, COL15A1, EXTL3, VGLL2, CTSE, DCST2, RASA4B, PFKFB2, AHRR, CAMK2D, TBCK, TNPO2, LY6K, MKRN2, PHACTR1, ESR2, TES, SPATS2L, DYNLL2, AOPEP, POLR2J3, MRPS27, DEK, TNNT3, DHODH, BTRC, HP, LTK, ERAP1, CFAP251, MORN1, SPON1, GPR155, FASTK, PLA2G4B, KDM1B, ZBTB38, PHLPP2, CCDC158, DPP9, MYL4, CASQ2, RNF26, IST1, RBM19, BGLAP, PACSIN3, NEURL1, CACUL1, SLC25A42, WDR90, HIBADH, CTXND1, ZNF100, C4B, CAV2, GMCL1, SYNE2, STIM1, REXO4, CAPZA2, VPS37B, FAM13B, RPS17, PPP1R1B, SLC41A1, AKAP6, ISOC1, COQ8A, LETMD1, CCDC127, SNX19, CEP72, TMCO6, TPSB2, LRRC10, EXOG, THEM6, MTHFD1, ENTREP3, ADSS1, RPL9, SLC1A2, ARHGAP42, FBXL5, CD40, GNAO1, PFDN1, CCDC88B, ZNF23, HERC1, RNF144B, RABGAP1, LRRK2, MYO6
Column: JOA3-41-e70097-s006.xls-Sheet1-Supplementary_Table_S3_FUSION_identified_291_significant_genes_associated_with_AF

Genes (13): CEP68, CCDC158, FBXL5, UBE2D3, CCDC141, SHROOM3, CAMK2D, ID1, RPL9, FKBP7, SLC2A9, CCNT2, SPATS2L
Column: JOA3-41-e70097-s002.xls-Sheet1-Supplementary_Table_S4_The_results_of_conditional_and_joint_analysis

Genes (37): STN1, SYNPO2L, CDC42EP3, SSPN, VPS37B, SHROOM3, GOLT1B, CEP68, AP1G1, CAMK2D, DDX39B, PRRX1, WIPF1, EFNA1, CTNNA3, FKBP7, SCN5A, SLK, SPATS2L, NEURL1, IL6R, KCND3, LRIT3, GHR, KIZ, CENPS, TNNT3, CTXND1, CAV1, BTRC, PFDN1, EFNA3, CALB2, MYL4, VILL, VGLL2, RBM19
Column: JOA3-41-e70097-s001.xls-Sheet1-Supplementary_Table_S5_FOCUS_identified_47_significant_genes_associated_with_AF

Genes (1495): CTBP2, BAZ2A, NUDC, HDAC3, ILF2, KCNK6, DBF4, CDK5, NDST2, KCNIP2, TCHH, ETV3, SRC, RUNX1, EMILIN3, CTRC, ANK2, FRMD4B, EME2, NCOA5, NAV2, CACNA1H, GJC2, TNNT3, MAPK8, RAB5A, ALDH1A3, FOXK1, CORO6, TRHR, DEFB115, RER1, IQSEC1, CSRNP2, ESRP2, SLC4A9, PLA2G4B, KAT6B, RRP1B, LARP6, RIOK3, CFL2, CHFR, ARHGAP26, RAF1, ACSS3, SSH2, HSPA1B, GALNTL6, SP7, ABCB8, IL17B, NDUFA2, ZNF23, HPR, SCN10A, ANKS6, CUX2, SLC39A1, RPL31, DUS2, PCDHGB6, KIF20A, ZNF564, UBAP1L, GORAB, PTPRE, PRR5, EXOC3L1, DLG5, RREB1, ICAM1, STIM1, CDC20, PRDM16, TFCP2, DLL4, NOL4, ADAM15, BRD9, FGFR2, EFNA4, PRDM6, PPT2, BCL2L15, CYSTM1, CDCP1, RASSF3, PTPRF, CAV1, AMPD3, FOXL1, PDE8B, FTO, GJA1, HOXA4, HIC1, EGF, MYO1C, ADORA1, CTCF, CAND2, LRBA, AKT1S1, KICS2, ZNF880, TNS1, VCAM1, FYTTD1, PRELID3B, CCM2, ACMSD, FIGN, MANBA, MYOZ1, HARS1, TSBP1, MGA, ARSJ, SETD3, ASH1L, MKRN2, SEMG1, C10orf71, COL14A1, RAB25, CCHCR1, NCF1, ANO6, PLCH2, SLC7A1, CHST4, GTF2I, ADGRV1, DAP, SLC25A42, SAPCD1, DDX54, SLC50A1, MIPEP, RITA1, TUBA8, GTF2E2, PHLPP2, PPT1, CCDC152, KCNJ2, INTS8, ZNF417, DNMT1, ENTREP3, EIF2B5, CARMIL3, JMJD7, RHOF, APBB3, AGAP2, HLTF, PNMT, OMA1, PITX3, ZBTB7B, TANC2, UBXN4, RFTN1, PEX14, HOXA9, DOK2, CIAO3, CCDC127, IBA57, DHFR2, DTX3, ZNF396, SLC25A2, RRH, ZBTB34, SPINK5, TRIP13, CRADD, LRRTM3, CASP6, DDX28, RAB29, CASZ1, GRTP1, CDKN2C, DCAF12, TRPC1, DYTN, KLF16, FAF1, RNFT1, SESTD1, ERBB4, SPATS2L, PROS1, SHISA9, KLB, ATMIN, LRCH1, CFB, NUP62, HIVEP3, TBC1D17, CEP120, CFAP58, TC2N, KDM4B, PRKRA, PRIM1, HSD17B3, CTSZ, CHD6, PNPO, GPR88, ATF7, RSRC2, CCL24, GYS2, ZBTB8B, CMIP, PDE4DIP, FBXO44, SDE2, SLCO1C1, USP36, HOXA3, KIF5A, FBN2, ORMDL3, PFKFB2, NPTXR, SPINK8, ANKRD17, SLC4A2, GOLT1B, NALF1, SH2D5, SLC51B, KCNQ1, CES2, SMPD3, HOXA7, OPRD1, CISD2, BLZF1, GUK1, NFKB1, TRIM27, CHMP1A, NACA, ABHD4, CENPE, TSEN2, BSN, GET3, LIAS, NSUN3, TXNL4B, SLC8B1, AGO2, RBPMS, HCAR3, INKA1, MYH7, GSDMA, SH3PXD2A, IMPDH1, MAP3K13, BORCS5, NACC1, TRIM64C, KIAA0040, SLC17A6, ARMH3, NCK1, VSTM4, CCDC178, SMAD7, ANGPTL2, NSRP1, CENPN, FURIN, SCO2, RPS3A, DIAPH1, GJA5, GFRA3, PSD, MAN1A2, AIF1, PSORS1C1, C9orf153, PITPNA, HR, NLGN1, EGFL8, DNMBP, SBF2, C2, SGCG, GSDMB, PCDHGA4, RNF144B, AKAP19, STRN, PPP1R12A, ARL17B, THADA, LRMDA, TES, DND1, MAN2B1, SRR, CKS1B, ZNF551, SIRT1, LEKR1, SPTBN5, PRKCA, TTPA, IRAK1BP1, LRWD1, RASA2, FGL1, ZNF671, ATP6V1G2, ABHD17C, HIVEP2, FAM13B, CYTH1, SPRR2B, IPO9, CEPT1, HYDIN, MACROH2A2, GOSR2, FHOD1, SULT1B1, ABHD16A, LY6K, NUP54, CCDC181, BTN2A2, SKAP1, AOPEP, TMEM88, CES3, NELFE, MTHFS, JPH2, LSM2, ATXN1, ELOVL6, SLC26A8, ANKHD1-EIF4EBP3, KIAA0753, ZNF800, RAMP1, GATD1, PLEKHB2, NDST4, AGAP3, BEST2, SPC24, RBBP8, FBXL12, TRIM38, CBFB, CAV2, WDR24, RNF212B, PPRC1, FGF12, ZGLP1, CC2D2A, UST, KCNMA1, IFNA21, H3C1, OBSCN, PRRT4, BDH2, IFNA17, SLC7A6OS, RBM20, RCOR2, TAGLN, RPS6KB1, MARK2, MICB, SMG8, TINF2, IGFALS, MARCKS, CPEB4, MMP14, DGKB, NME5, SPX, LELP1, ARAP3, UBE2J1, BLM, KAZALD1, LETMD1, ZCCHC7, CASQ2, ARL4D, DDX59, SZT2, PKD1, SMARCA4, SWAP70, EPS15, CDC27, STRIP1, HAGHL, LRIT3, NPC1, CORT, ZPBP2, TLX1, B3GNT8, HSF4, MACROD2, SLC25A26, DDX39B, ABCC1, LNPEP, EDNRA, ANKHD1, INPP5K, PPIL4, FAM241A, SNX10, DENR, PRKD1, TMEM208, MKRN2OS, PLCXD2, DYNC2I2, EIF4G3, ATF5, CCDC141, GPR137, ANO3, ITGB3, KCNN3, ZDHHC11, PFDN1, TRAF4, AGPAT1, GET1, LSM7, MDM4, RHBDD2, FIRRM, RAB18, TFAP4, TRANK1, MPO, IMPG2, ICE2, SMUG1, CEP83, KRTAP4-11, STX19, SERPINH1, LRRC10B, CYB5D1, BCAP29, DHX30, BGLAP, CDHR3, BICRA, SLC19A2, WNT3A, NUP98, TFAP2B, TPPP3, GBA1, SLC39A12, AP3D1, RNF123, PSMG1, UBR7, SYT11, PSCA, SERPINF1, REST, DTNB, SOX6, PCGF6, PDE2A, CABLES2, NEMP2, ZNF821, TRADD, HYI, PRRC2A, APOA5, KPNA3, ERBB2, PDE3A, TSC2, KDSR, CDK14, REC114, STN1, CTNNA3, CLTC, OSBPL6, FBXW4, EXTL3, PCDHGC4, HKDC1, METTL23, TMT1A, SKIC2, PCDHGA10, CTIF, RUVBL1, NUCKS1, CRCT1, RAB1A, PCDHB4, NIPBL, CADM3, REEP2, RUSC1, RIPOR1, UBA7, OSBPL7, GLMP, SPECC1, DUSP29, PTCH1, HMGN1, CLPX, RPL3L, IGF1R, DUSP11, SSR2, HERC1, SLC22A2, CUEDC2, HMGA2, CCT3, CHGA, CALB2, COQ8B, BICC1, TPCN1, HLA-DRB5, SPATA33, NOTCH4, MYO18B, CSNK2B, EXT1, CC2D2B, TAFA4, PDPK1, SFXN3, DRD2, HHIP, AP2A1, PLCB3, TIMP4, HOXA10, DAP3, WNT9B, TBX21, PTCHD3, CD79B, POLI, PCMTD2, GRHL2, NSF, PNKP, SAXO2, HPS6, RERE, HLA-DRA, RHEB, MEX3A, TIPRL, TFPI, GRB10, NUDT17, LMNA, PACC1, P4HA1, SNRNP40, NKX2-5, TNFAIP2, SLFNL1, XRN2, BCL9, VGLL4, IPCEF1, PCDHGB2, SPOCK1, BCL2L11, EPHA3, PBX2, GNA13, KIF3C, NUP210L, UBQLN4, ATF6B, DOT1L, MRPL10, GFI1B, NRXN3, ARHGEF2, IQCB1, TRIM8, SUGP2, CLIC1, SLC9B2, CXCL1, PMFBP1, METTL1, HOXC9, DNASE1L2, LRRC14B, WDR1, MAPKBP1, CDH22, EVX1, SLC6A1, TUBD1, PTX3, CUX1, LDB1, FOXN3, LPAR5, XRCC5, ENPEP, MYO5B, MSH5, RBM19, PCDHGA5, HOOK2, NPAS2, KCNJ5, NEBL, ZNF664, NOP2, NUMBL, ZNF710, KCNC4, ICAM5, KLHL27, CCDC170, TFEC, KIF23, EFCAB5, TMCO6, SIL1, COL17A1, TBC1D32, SPRR2E, EXOG, SLC16A12, PM20D1, GNG11, SMCHD1, NOMO1, SLK, PCDHGA11, HOXA11, HEATR5B, TRIO, ETV1, ZNF486, IL6R, FBXO10, PHLDB2, SMG6, ANO5, SFR1, PTGES3, MLIP, BAD, SNX19, PANK2, FHIP2B, ST20-MTHFS, FGFR1OP2, RGS3, SMARCB1, TRAPPC12, POC5, MYT1, ISCA1, SGTA, GATAD2B, C16orf46, PHIP, ZNF385B, PKP2, SLC22A17, ANKRD26, PPAN-P2RY11, JMJD1C, ADAMTSL4, PSMC5, NR3C2, RPH3A, TMEM79, THBD, USP31, EHMT2, THRB, NKAIN2, ADORA3, SLC9A5, ANGPTL6, CRTAC1, ADRB1, ALX3, TBCK, DCAF4, ZCCHC17, HARS2, ZNF552, XYLB, HRCT1, ARHGAP8, PSORS1C2, RRM1, RANBP9, LYL1, JAZF1, ARNT2, INO80, HP, H4C12, S1PR2, DTNA, WNT3, FGF17, KCNC3, FCHSD1, PPFIA4, AMZ1, LRRK2, ADGRL3, NUDT13, GNG7, PIK3CD, SUFU, ATXN7L1, FGD5, SCYL3, SCAMP3, LRRC36, PTK2, CCDC136, ATL1, HOXC4, MSRB3, MCCD1, SETD1B, IKZF2, CTPS1, EYA3, ETF1, MAP4K5, SEPTIN9, KIFAP3, HIP1R, MRPS34, CMC2, BTBD2, SPTAN1, SRD5A3, AP1AR, MYMK, YY1AP1, XPO7, EIF4EBP3, PDCD6, DFFA, TSACC, ETNPPL, WT1, MYL4, SHC1, CX3CR1, CCDC158, HNF4A, GALNT10, EMC3, ZBTB38, CDHR4, CFDP1, S1PR5, COL15A1, PGAP3, LARP7, PAX5, SRRM3, EFNA3, PDE11A, RHOG, NLGN2, DSG2, DPF3, TNXB, HIGD1C, CHUK, DENND4B, RNF24, ITPKC, ZSCAN4, PGGT1B, AGT, BHLHE41, APOH, POU5F1, PRPF8, FAM170B, POM121C, ZBTB4, ITPR2, ORAI2, KDM2B, GABBR1, TAP2, GABBR2, HHIPL1, IL4I1, KLHL26, TOP1, CSRNP3, SLC35G2, KMT5A, FAT4, MPPED2, RBM25, MTUS1, BUD13, HOXC5, SGSM2, MORN1, SAV1, NUDT18, ITGA9, IL6, HNRNPA0, SIPA1L1, BNC2, BRD8, PCDHGA1, TMEM201, CAPZA1, CACUL1, CAPN1, C1orf50, KNTC1, TSR1, HSD17B6, ZCCHC24, RBM45, RAVER1, ZNF366, RMDN2, PRSS3, VAV2, PCK1, ZFHX3, SORBS1, KBTBD13, NOS1AP, BEST3, LRRC37A2, MCUB, MAP1B, PPP2R5A, MYOT, NAV3, ARF1, ACP6, SYNE2, INTS12, SEC16B, ZFPM2, TMEM171, CDC25C, SEC24B, PLEKHG1, EEFSEC, NTMT2, PRDX5, UBE2D3, VPS41, XRN1, TGFB2, ITPR1, RRAGD, H4C8, ABCB9, JUN, LRRC46, ZDHHC11B, RASAL1, CDKN1A, MYO6, CEMIP, FAM53C, RAB26, LYSMD3, EPN3, TRAIP, AIFM2, ELF3, B4GALNT1, PDZD7, HOXD11, MTHFD1, RALGPS1, HAPLN2, SCMH1, PKHD1, LAMC2, ARHGAP22, PHB1, DMAC2, MAP3K19, MYH11, ZNF490, SEMA4A, CLIP1, TBKBP1, PCDHGB4, EBF1, MCM6, CEP68, KRT4, FES, HMGA1, CDH3, ANAPC4, COMP, SIGLEC11, PTRH2, PCM1, LPIN3, HOXA13, CBX6, UBE2R2, FAM221A, FAM149B1, CPB1, CRTC2, AGER, CIAO2B, WNT2B, FAH, PAPLN, HCAR1, DARS1, CD40, GLRX5, PHLDB3, SLC61A1, ACTMAP, NEO1, DSC3, MSTO1, PCDHGC3, KDF1, HILPDA, FGF5, PGD, SMIM29, PLCG1, SLC44A4, ZNF19, CHRNB1, GSTO1, MSTN, TAT, NEURL1, SCN5A, KHDRBS1, CAMK2D, GTF2IRD1, PLS1, BARX2, DRC10, CYS1, LOXL4, RBPJL, C14orf39, PRR5-ARHGAP8, ZHX3, ASTN2, ZNF683, CLVS2, IGSF22, CASR, TSC22D4, WNT8A, HLCS, TTN, ADAD2, S100A10, PCDHGB7, DERL3, P2RY11, RGL3, RNF103-CHMP3, C6orf47, SSPN, GCSH, SELENOP, KHNYN, VPS37B, SPPL2C, CLDN19, HCN3, KLF11, WDR86, NOL3, VWA7, SHROOM3, TPRKB, CCNK, NOD1, HNRNPA1, F2RL3, ZNF846, SYNPO2L, CCDC184, MYOG, ATP2B1, NCOA2, METTL18, HBEGF, SLC1A4, KCNN2, LY6G6C, MUC22, SBNO1, MAPT, JMJD7-PLA2G4B, ROR2, MKNK2, KRT5, ZNF831, EBPL, PLXNC1, NPTN, VPS26A, THEM6, CFAP70, TESPA1, ABCC2, AIMP1, PACSIN3, CELA2A, EFR3B, PRRX1, ALKBH4, UGT8, SUPV3L1, RGS6, ZNF638, KCNJ1, CD302, COG2, LOXL1, FBXL5, ELMO3, DHPS, PIGU, FAM86B2, ATP1B1, PBXIP1, DHODH, CHD4, OTUD7A, PCDHGA12, SLC12A8, ZDHHC1, KCNK10, PKLR, SPATA24, IMPG1, ZNF442, PJVK, IST1, NTN3, CMTM5, STH, NCOR2, SSR1, PHAF1, CREB3L4, SELE, ADAM23, PCDHGA9, ATP6V0D1, AGAP5, LTB4R, SPACDR, FBXO32, HSF2, WDR55, ECD, BRWD1, ANXA7, CALHM2, SNRNP27, SELL, NR3C1, ARHGAP24, CPEB1, AXIN2, ARL13B, PEX10, DCC, MTMR4, HOXD10, ZCCHC8, PITX2, ANAPC5, PCDHGA2, KRT8, CCDC88B, HSPG2, SRA1, NPNT, UQCRB, FN1, ZMIZ1, LTA, KDM3A, SCN9A, BAG6, PDK4, LHFPL3, SIM1, TNFRSF11B, H4C1, RNF215, NOCT, NME7, MED31, KCNA6, PEX26, DNAJC12, GPHRB, PLEKHG4B, ACVR2B, TMEM182, VHLL, AP1G1, TMPRSS5, LY6G5C, FAM47E-STBD1, PPIF, HOXA6, MGAT3, TRIM46, CCNG2, CYP21A2, ADCY9, TMEM205, SRL, C10orf53, CELF4, GLB1, CES4A, RFLNA, COX10, MOV10, GSTO2, PLA2G12A, DCST2, SERINC1, CCNA2, TBX2, WDR83, HSDL1, RPAP1, UTP25, TIFA, ZPR1, TMEM40, CLDN9, MKLN1, ARHGEF25, TSKS, LMOD1, SLC41A1, MAP4, CELA3B, MICA, CCSER1, PLA2G15, COX18, GYG1, RIT1, MICU2, ARHGAP10, UACA, INTS3, CLSTN1, LCT, DCST1, VARS1, NFE2, MPIG6B, RECQL, AKAP6, FKBP7, ERLIN1, HOXC12, ZSWIM8, FILIP1, TBX5, ATP5F1B, TGM1, SLC71A2, ZCWPW1, MAP3K12, INPP4B, VTCN1, CHST3, NRCAM, NMNAT1, FBXL16, FHOD3, HOXB4, GET4, HIVEP1, ZNF148, ZNF423, RASL12, MBTPS1, PLEKHA3, TMEM273, CDCA7, CDC23, CPN1, GORASP1, EEF1AKMT3, RAB3D, IFNA5, SLC4A10, ARL11, MINK1, SLC27A6, UBAP2, LSP1, CCDC62, ESR2, LDLRAD2, SEMA3A, CDK5RAP2, ACTN4, FAM47E, NUP155, PLPP3, ERICH4, KHDC4, CFAP73, DDX42, CREB5, SLC45A4, PKD2L2, ZSCAN1, PGPEP1, NFKBIL1, ARHGAP31, SKAP2, FZD3, PCDHGC5, MKX, DNM3, DTX3L, SCRN2, PAQR6, GTF2IRD2, SHANK1, TLE4, DDAH2, SMG5, PCDHGA7, GNA12, RAD1, PPAN, PCDHGA6, PLN, SLC9B1, MAST4, JTB, GLIS3, RNF5, RIIAD1, KCND3, HOXC6, FANCC, GRK5, XIRP1, NFATC3, TUBB1, KIF1B, GAR1, DNAJC9, CEP85L, ZNF24, NCR3, HFE, ZNF605, ZNF799, LCA5L, ANKRD13B, GHR, SH3D19, SIDT2, LY6G6F, CDK2AP1, SUN1, GPANK1, GALR1, ZNF652, PRR5L, PCSK7, TCF19, MYH6, FTSJ3, SYNGR1, HDGFL1, PAIP2B, ARHGAP1, CCDC171, TBC1D5, RABGGTA, MRPS27, UBE4B, POLR2J, PMVK, GGA1, OGA, GFOD2, PCDHGB1, TRPC3, FDX2, UPF1, PLCD1, TBC1D20, TERT, NUTM2F, NOS3, RAB11FIP1, CHAC1, CDSN, SERPINC1, SLCO1B1, CNGB1, SRSF6, FABP3, NEUROG2, ATXN1L, SMARCD2, CYC1, TP53AIP1, CENPS-CORT, FDPS, ZNF791, HOXB3, MYPN, CACNB2, KLHL3, FAM162A, PODXL, LDLR, YPEL2, DNAAF5, WNT9A, KCNH2, RIPK4, OS9, ARL17A, DEK, CHRNB2, ARMC12, NOLC1, CD86, RPL9, ASIC3, GMCL1, DNMT3A, ST3GAL2, WHR1, TRAT1, LY6G5B, LTB4R2, TIE1, TXNDC17, TMEM170A, PCDHGA8, MATCAP1, MAP2K6, DXO, CRHR1, TNN, ZNF709, ECE2, RNF4, SCN8A, LONRF2, TRAPPC9, DDR2, LTK, ESPL1, CAMK2G, MED24, BTBD7, ECSCR, ARHGAP32, HCN4, GSDMC, MARVELD3, PSD3, FASTK, GBF1, NPR3, POFUT4, OR2J3, OGDHL, RHBG, CCDC159, PAFAH1B2, DPEP2, CHMP3, ALPK1, PCDHGA3, CLK2, IRF5, WIPF1, SEC24C, NTHL1, DSC2, PRSS22, COL25A1, HOXC8, XXYLT1, EFNA1, RFX4, SLC27A3, ERG, ANXA4, MXD1, CDH16, HNF1A, ERAP1, RYK, HSF5, ATP5F1E, TUT7, SCARB2, MRPL4, CCNT2, PCDHGB3, GLIS2, PLIN4, HP1BP3, KANSL1, SENP6, SEPTIN4, LPP, REXO1, MRPS16, MACROD1, GJA8, KDM3B, AHRR, GON4L, ZNF443, RNF43, IP6K1, SLC35F1, HERC4, ART1, MAP3K7CL, RCC1L, ANKRD34B
Column: JOA3-41-e70097-s004.xls-Sheet1-Supplementary_Table_S6_MAGMA_gene-based_test_identified_1586_significant_genes_associated_with_AF

Genes (5): FKBP7, CAMK2D, SHROOM3, CEP68, SPATS2L
Column: JOA3-41-e70097-s010.xls-Sheet1-Supplementary_Table_S9_The_results_of_Bayesian_colocalization_analysis; JOA3-41-e70097-s010.xls-Sheet1-Unnamed_7

Paper: PMC12099065
